Paper: PMC8415376
Gene lists read by software from the paper's tables and supplementary files (Rummagene). Names were converted to human gene symbols, whatever the organism studied; row order is not kept.

Column: supp_gr.273318.120_Supplemental_Table_S3.xlsx-hAG_2foldless_hGG-Supplementary_Table_3_Gene_expression_and_promoter_DNA_methylation_for_differentially_expressed_genes_between_AG_and_GG
Caption: Supplemental Material
Genes (50): PXK, TKTL1, IFITM2, SYCE1, TXNIP, MS4A15, SCGB3A2, PHOSPHO1, RARRES1, GRAMD2B, PGAP6, FAM3A, APEX2, NDRG2, EPSTI1, COMT, SOCS1, HAND1, H1-0, MSMB, IFITM3, IFI16, B2M, LCP1, POMC, ZNF76, OTUD5, TRIM8, FGFBP2, NPTX1, HPGD, LYPD3, NUP62CL, ABHD4, C1orf115, VCX, PLAAT3, MAL2, DLX5, PPP1R14D, LAS1L, DECR2, SLC2A11, OXT, TPM2, NFKB2, DUSP9, CFAP95, ID3, C12orf56

Column: supp_gr.273318.120_Supplemental_Table_S3.xlsx-hAG_2foldmore_hGG-Supplementary_Table_3_Gene_expression_and_promoter_DNA_methylation_for_differential_expressed_genes_between_AG_and_GG
Caption: Supplemental Material
Genes (26): GGPS1, FES, PKIB, BATF3, NMU, SNU13, LIN28B, PCLAF, OAZ2, GET1, GAL, ICA1L, ZNF676, DNMT1, EIF1AY, TMEM120A, RNF141, DDX3Y, RPS4Y1, R3HCC1, ZNF98, THAP3, CYB5R2, CHAC2, CBR1, TFRC

Column: supp_gr.273318.120_Supplemental_Table_S5.xlsx-GG_hyper-methylated-Unnamed_3; supp_gr.273318.120_Supplemental_Table_S5.xlsx-GG_hyper-methylated-Unnamed_16
Caption: Supplemental Material
Genes (395): FDFT1, ADARB1, PPP2R2D, UCKL1, KCNG2, TRAPPC9, MSX1, PSG9, RRM1, ATP4A, CSMD1, DAP3, IER2, KRT18, TTC28, CYB5D1, SLC4A3, VDAC3, MBNL2, TSPEAR, ABCA12, ZNF516, ZNF543, UNC50, EMP1, WNT2, PTPRS, ZNF787, PSD3, DYNC1H1, ZNF331, TAF4, F13A1, SSR1, EXD3, CYP24A1, INPP5F, CCDC61, TMEM255B, PDLIM7, ZNF565, SLC25A29, SLC13A3, STEAP4, DGKQ, CYP27B1, GPR160, ANO2, IQCE, NME5, GSG1, SURF6, ANKRD23, PDAP1, CWH43, TADA1, CDH20, C2CD4C, GUCY1A2, MEI4, CRTC1, DCTD, PAPLN, PTPRU, PLK3, SLC25A48, MITF, VPS53, TMEM17, HTR2A, USP2, NOM1, ARHGAP39, SACK1H, PARP4, NLGN2, TSPAN15, SLC14A2, CYB561, IGF2BP3, BRSK2, NBPF1, MCEMP1, MYT1L, LRRC4C, RASGEF1C, TOP2B, CMTM6, CPEB3, VAMP5, ZSWIM4, GLB1L3, RGMA, RNF223, HIVEP3, SPRY3, ZXDA, ALOX12, SPATA22, STIMATE-MUSTN1, NDUFAF1, ST8SIA3, CWC27, DENND3, NECAB2, ZFP64, S100P, ZNF668, UBASH3B, TSLIG3A, EXOC4, CENPF, PRR12, GPX4, TRIL, TACC2, EPAS1, ZNF44, SLC2A4RG, NR2F1, MCCC1, ACER3, BCR, FBXL18, ZNF354C, NTSR2, CUL7, N4BP2L1, PSAPL1, ZNF133, AP2B1, BCL11B, OR9Q1, COPS4, GLS2, KCTD17, MOB3A, SERPINE2, THADA, TFDP2, TRIM65, CRB2, GPSM2, SYT17, LOC728743, CCZ1B, ZNF277, ATG16L1, LPA, ALDH4A1, PDCD6, HEXD, INPP5A, DIAPH3, TXNRD1, ZNF750, CBARP, KCNH2, NSG2, MYL9, LACTBL1, AP4E1, CUEDC1, LIN28B, CDKN3, SERHL2, COQ8A, TRAPPC3, SLC13A4, ZMYND11, TIPE1, RAB4A, SIX2, PCDH8, ADARB2, IRX1, ONECUT2, RFX3, POLRMT, ZNF407, PGRMC2, SCART1, GNAS, MAX, RALGDS, FLAD1, SLC2A9, GET1, NCOR2, TNFRSF25, PPP6R2, PRR5, ERICH6B, RASAL2, ENAH, CHDH, RRP8, SRPK2, BASP1, BAGE, CNST, CYP20A1, ZNF696, TESMIN, LY6H, NRSN1, TRPC3, EFCC1, FAM47C, DCDC2C, LRFN1, RRAS2, LPIN1, MAP1LC3C, PTPRC, FOXH1, LGR6, SALL3, TNNI3, GRID2, TECPR1, ALG10, PRKAG2, ZFYVE9, CEP170, ATXN7L1, CDV3, ERCC2, CLUL1, GCLM, TBC1D30, TNNI3K, PDE6B, NFATC1, SIX1, PGM5, SLC25A18, ZNF496, PIK3R1, GGN, ARHGAP45, DLGAP2, ZNF236, PAX9, TRMU, CHD8, NAV2, TBC1D9B, TELO2, ANKRD33B, NUDT1, BOD1L2, ANKS1B, GRIN2A, CLEC2L, PLCG2, HUNK, PDE10A, KLRG1, JAM3, RUBCN, PTPRG, PLEKHJ1, OR4C45, ECE1, SEMA3C, SV2B, SRSF4, ATE1, TRIM33, KLF2, CIDEB, CACNA1B, ADISSP, SIPA1L3, CFAP161, THSD7B, SLC22A1, AFG1L, KCNMB2, ADRA1D, ACYP2, QRICH2, CYTH1, NDUFS4, WDR5, ACSS2, TERF2IP, VTI1A, RERE, FBXO11, TRIM2, CREB5, PLEC, PARP11, ARHGAP22, ARSD, APC2, LMO3, LMTK3, SLIT2, NADK2, OLFM3, TRAT1, TET2, GABRA2, BCL7A, TMEM170A, COL12A1, DCAF10, SH2B2, OAZ2, SLC45A4, PRKAR1B, PRCP, SRBD1, GRIK2, CEP131, PSTPIP1, ZNF444, ABR, USP50, ARHGEF16, FUT8, ADAP1, MOK, ZNF90, ZBTB17, MFHAS1, ZBTB7A, PTBP1, EIF2AK4, SPIRE2, POTEC, CIB1, BAHCC1, SLC18A2, KIF26A, IRS1, ZNF786, ZNF718, EMB, FAM86B1, NFIX, ZNF316, KCNAB2, PCSK9, OCA2, ZNF20, LIPC, TSFM, SOX1, MBD3, CNTN6, CHPF, FBXO46, KIF1A, GSE1, TTC7B, CDC16, MST1R, CACUL1, JAK2, CHRM2, BRCA1, FIZ1, GGACT, FAM120B, CCNP, PDE4D, DDX19A, PCGF3, CDPF1, SFRP2, ACCS, RNF144B, GOLM1, SLITRK3, RBFOX1, RNGTT, KIF26B, EGR4, PLEKHB1, PTCHD3, ADCY6, TPO, ZSWIM1, POTEA, NAT10, EPS8L1, MMEL1, GPR63, HDGFL2, NOSIP, SYNE1

Column: supp_gr.273318.120_Supplemental_Table_S5.xlsx-AG_hyper-methylated-Unnamed_3; supp_gr.273318.120_Supplemental_Table_S5.xlsx-AG_hyper-methylated-Unnamed_16
Caption: Supplemental Material
Genes (77): SPIRE2, INPP5A, PDE9A, COPS9, TWIST2, SNTG2, ACKR3, PDE6B, KIF26A, TM9SF2, GPR132, KCNAB2, IRF8, PEX10, HELZ2, MUC4, PFKP, CPLX1, DUSP26, LY6H, OPRK1, GLT1D1, TFRC, SLC12A4, ATP2A3, TBC1D3C, ZNF157, MROH5, ERMARD, MUC16, TRPM2, RIPK4, CYRIB, RFLNB, MTNR1A, GADD45A, CABP4, SLC16A2, MCF2L, SLC6A3, TTC34, NCBP3, LCN8, NRARP, MUC2, PKP3, ASAH1, TMEM163, LRPAP1, DOCK8, CD6, NDUFV1, DIP2C, C2CD4C, CBFA2T3, GPR20, ACSF3, KCNE1, NKX1-1, N4BP3, ZNF273, EIF2B2, HACL2, LBR, COL23A1, KLF11, MUC5B, COBL, TSNARE1, SLC9A3, PLD4, PRDM16, F8, YBEY, NRXN2, KCNB1, RPL6

Column: supp_gr.273318.120_Supplemental_Table_S4.xlsx-DMRs_of_different_classes-Supplementary_Table_4_DNA_methylation_levels_at_known_imprinted_DMRs_defined_by_Okae_et_al; supp_gr.273318.120_Supplemental_Table_S4.xlsx-DMRs_of_different_classes-Unnamed_25
Caption: Supplemental Material
Genes (42): GLIS3, RB1, FAM20A, ZC3H12C, SNRPN, LIN28B, PEG3, NAP1L5, MEST, SNU13, IGF2R, TRAPPC9, NDN, N4BP2L1, ZFAT, DNMT1, SNURF, DIRAS3, ZNF597, GRB10, GET1, RGMA, DCAF10, WDR27, MCTS2, BLCAP, L3MBTL1, AGBL3, MKRN3, PEG10, FAM50B, GNAS, IGF1R, PDE4D, PLAGL1, INPP5F, MAGEL2, MCCC1, HTR5A, ZNF331, ZDBF2, ZNF396

Column: supp_gr.273318.120_Supplemental_Table_S2.xlsx-h_BiPbla_2foldless_AG_pad005-Supplementary_Table_2_The_expression_of_upregulated_gene_in_AG_compared_with_that_of_Bi-P_blastocyst; supp_gr.273318.120_Supplemental_Table_S2.xlsx-h_BiPbla_2foldless_AG_pad005-Unnamed_7
Caption: Supplemental Material
Genes (54): ARFRP1, DNAJC11, ISOC2, SLC25A38, TMEM45B, UBE2I, MPV17L2, ZNF350, SDHC, GLUL, PLPP2, TMEM120A, PMM2, BAIAP2L2, AAGAB, CNN3, YBEY, HDAC3, PRKAG1, TRAPPC3, STEAP1, RPUSD3, PLLP, ARL4D, ABHD12B, RNF146, LEO1, LMBR1L, DUSP14, TOP1MT, SPTSSA, BAK1, ATG3, AGPAT2, MTFR1L, TEAD4, THAP3, POU5F1B, UBE2NL, ACTR8, PRSS3, TMBIM1, GPCPD1, HYLS1, CATSPER4, METTL1, PAAF1, MTMR14, EIF5AL1, QTRT1, KNSTRN, KRTCAP3, STMN1, TMEM134

Column: supp_gr.273318.120_Supplemental_Table_S2.xlsx-h_BiPbla_2foldmore_AG_pad005-Supplementary_Table_2_The_expression_of_downregulated_gene_in_AG_compared_with_that_of_Bi-P_blastocyst; supp_gr.273318.120_Supplemental_Table_S2.xlsx-h_BiPbla_2foldmore_AG_pad005-Unnamed_7
Caption: Supplemental Material
Genes (52): CHM, SMARCA2, LGALS2, NBDY, B2M, SMAD7, LCP1, HSPH1, PPP1R14D, JADE3, LGALS1, GDF3, DYNLT2B, TKTL1, TYRO3, EIF1AX, TINCR, GNA12, SETD7, HSPA1A, NUPR1, DLX5, IFITM1, TMEM123, UBQLN2, SLC16A10, PITX2, CHML, HAND1, STS, SLPI, MSX1, AIDA, CALB2, PRKAR2B, PRTG, MMD, TUSC3, SLC11A2, PID1, HSPA1B, FCER1G, TNFAIP8, FSTL1, GALNT7, PKIA, OR51B5, SIAH2, FABP7, B4GALT6, STON2, DACT1

Column: supp_gr.273318.120_Supplemental_Table_S2.xlsx-h_BiPbla_2foldless_GG_pad005-Supplementary_Table_2_The_expression_of_upregulated_gene_in_GG_compared_with_that_of_Bi-P_blastocyst; supp_gr.273318.120_Supplemental_Table_S2.xlsx-h_BiPbla_2foldless_GG_pad005-Unnamed_7
Caption: Supplemental Material
Genes (254): PRCC, NFKB2, EFHD1, C5orf34, TRIP13, QTRT1, KIF22, HARS1, GPD1L, NDUFA10, NRBF2, ABHD11, SLC66A2, FBH1, COG4, RGS10, SDF4, GLUD2, SLC8B1, TMEM37, ILKAP, NDUFV1, TANGO2, PEX16, TOMM40, SLC25A38, STUB1, ACTR8, GEMIN8, CHLSN, CCNDBP1, PRKCD, GLTPD2, CNOT10, RTKN, IFITM2, CENPA, PPIL2, GATD3, ZNF428, AP1M2, TRUB2, CDK5, FGFBP2, MYC, DDX39A, NRBP1, MPC1L, CDC25C, NKD2, HOMER2, MEAF6, NTAN1, PACSIN3, ALPL, REEP6, AMT, SNX8, PYGB, GLTP, MX1, RALY, ATG3, PPP1R14A, RPS6KA1, UAP1L1, SLC52A2, CSTF2, PDHA1, TRABD, THOC3, GADD45B, RFC2, IK, CIB2, NDC80, RMND5B, TRIM8, MTMR14, PEPD, VAC14, SLC25A22, CDK5RAP2, AKAP8L, BIN1, MYBL2, PUF60, COG8, SDHA, ADORA2B, PPP1R7, IDH2, PRR13, ANXA11, NUP93, NGRN, DNMT3L, SNUPN, RDH13, ZNF766, MTFMT, TRAP1, SMARCB1, BSG, LENG1, H1-0, FANCA, NDUFS2, SH3GLB2, TSR2, ARL4D, NANOGNB, EFHD2, STIP1, POC1A, SPHK1, POLR2E, NEK6, ATG7, TMOD1, RHOV, ATP23, RASD1, PDXK, CCNA1, CFAP251, EMD, BIN3, VRK3, LSM4, ARHGEF39, CHCHD3, PXK, PPP1R15A, LEO1, PMPCA, PLAAT5, SLC2A11, POU5F1B, PPP4C, KLC1, FAM50A, PPP5C, EIF4E2, VPS4A, YPEL3, CLTB, GET3, EEFSEC, SHPK, NEK2, GPCPD1, MAD1L1, MTFR1L, MAGEB2, C12orf56, CNN3, CYB5B, NSFL1C, IER2, PREB, DLG3, STRADB, NUDT7, APEX2, DECR2, VCP, HEBP1, CIB1, EIF2B4, GCDH, RBP7, AIFM1, PSMC4, COQ9, KIFC1, CDK10, ARFRP1, PLIN3, NUDC, PLK1, RILP, VPS35L, SPSB3, CCM2, SELENOW, EIF5AL1, DHODH, HJURP, ZNF773, RNASET2, BCAP31, ATP6V1B1, PEMT, MIIP, EBNA1BP2, GKAP1, AKR1A1, ROGDI, RAE1, RNF166, HAUS7, TCEAL4, PAAF1, KNSTRN, MACROD1, ZNF280A, ORAI1, GAS6, SNAPC2, PSMD2, UCP2, ASRGL1, ACADS, ALKBH3, IMPDH1, MCM7, PROCR, FASTK, ECH1, PGAP6, FNDC10, DAXX, TFIP11, DUS2, PDE6G, AAMP, PDCL3, PPM1G, KIF20A, OVOL2, DNAJC11, SLC66A3, BAIAP2L1, BCKDK, NELFCD, AGPAT2, GNPDA1, SMARCD2, PPCDC, NHERF2, FAHD2B, PSMD4, TSPAN1, PINK1, SMARCAL1, HMCES, AATF, PAF1, METTL18, RAD51, IDH3A, CENPH, AK1

Column: supp_gr.273318.120_Supplemental_Table_S2.xlsx-h_BiPbla_2foldmore_GG_pad005-Supplementary_Table_2_The_expression_of_downregulated_gene_in_GG_compared_with_that_of_Bi-P_blastocyst; supp_gr.273318.120_Supplemental_Table_S2.xlsx-h_BiPbla_2foldmore_GG_pad005-Unnamed_7
Caption: Supplemental Material
Genes (227): ZNF281, COL21A1, SNX12, KLHL11, SLC38A2, SEC22C, RPL31, CD59, SLC39A14, FABP7, GET1, HSD17B11, PGRMC2, PALLD, RPS12, HELZ, SLC1A5, LGR4, HEXIM1, FCER1G, NDUFB1, TTC3, GAL, ATP5F1E, NUS1, B4GALT1, B4GALT6, RPL37A, RPS21, NUP153, REV3L, TEAD1, ODAM, ATP13A3, TNFAIP8, CANX, JMJD1C, ARID4B, ITGA6, LAMC1, GTF3C4, TP63, TMEM258, SLC7A5, AIDA, TFRC, IPMK, SLC7A2, DHX33, PRKAR2A, GDF3, MINPP1, LAMP1, SON, RAB11FIP1, XIAP, BLOC1S1, PRKDC, TACC1, CALD1, UBR5, YY1, DYRK1A, STOM, MIGA1, SNU13, C1orf105, BPTF, CA12, ERVH48-1, NR6A1, FBXO33, SUCO, HAPSTR1, SCD, GJC1, YWHAG, DSG2, PTN, FZD5, HSP90AA1, HNRNPH1, DDX21, FRS2, NDUFA3, FAM222B, SETD7, UBL3, ASCC3, CASD1, IFITM1, NID1, ELOVL5, KRT19, LRRC58, ANKRD17, TOR1AIP2, PPP1R10, GALNT7, TMEM123, MAN2A1, CCKBR, COX7A2, RBM26, GOLGA8A, AFF4, RLF, GNG12, FOXJ3, SLIRP, DAG1, TCF7L2, RNF141, BAG2, TMEM131, ARID1A, PUM1, COX8C, TUG1, PRTG, SELENOP, PMEL, FYB1, HINT1, MOB1B, SPTBN1, ATP2A2, CHML, CALR, IRF2BP2, DOCK9, NUFIP2, GLS, FIGN, RPL41, RPL23, IPO7, LIN28B, TMED5, ANO6, H4C3, ICA1L, UCHL1, IRX2, CAMSAP2, SMARCA2, SLC35F2, S100A6, NPTN, GALNT11, HAPLN1, DSC2, ZBTB44, HS2ST1, TET2, ADGRL2, TENT4A, HOMER1, RNF19A, SLC7A11, LRP2, CD24, MEX3C, KCTD12, MMD, RTN4, MSL1, CYB5R2, ZFHX3, ATP5ME, FES, TMEM245, USF3, PTBP3, TENT4B, E2F3, JADE1, TAOK1, EMC10, POLR2A, NRN1L, BTBD7, PITX2, KBTBD2, MED31, MBNL3, P4HA1, RPS29, RAP2A, RPL10L, MANEA, HSPA1A, ZNF208, PCLAF, ERMP1, ADIPOR2, OPN3, RPL37, YAP1, HSPA1B, NCOA7, TMEM181, PCBP2, TRIM71, LGALS1, PKIB, EP300, SLC38A1, HORMAD1, AHCYL1, CCNK, CHAC2, FST, MED13, ARID3A, ATP5MK, TSC22D2, PCF11, RYBP, EEF1E1, SREK1IP1, USP53, MBD3, GTF2A1, C5orf24, SNX14, ENAH
